Paper: PMC11432703
Source: Rummagene, which extracts columns of genes from supplementary tables. Genes are given as human symbols even where the study used another organism, and not in the table's order.

Column: ijms-25-10088.nxml-Table_7-mRNA
Genes (5): ACTB SMAD5 SMAD7 SMAD4 SMAD3
